Paper: PMC6848178
Source: Rummagene, which extracts columns of genes from supplementary tables. Genes are given as human symbols even where the study used another organism, and not in the table's order.

Column: 41598_2019_50909_MOESM3_ESM.xlsx-co-expression_module-Gene_symbol; 41598_2019_50909_MOESM2_ESM.xlsx-identified_proteins_2153-Gene_symbol
Caption: clustered 2153 proteins into 17 coexpressed modules, which are denoted by different colors (Table **S2**)  Table S2
Genes (1840): A2M, A2ML1, AADAC, AADACL4, AADAT, AARS1, AASS, ABCA9, ABCD3, ABCF1, ABHD10, ABRACL, ACAA1, ACAA2, ACAD10, ACAD11, ACAD8, ACAD9, ACADL, ACADM, ACADS, ACADSB, ACAT1, ACAT2, ACBD7, ACIN1, ACLY, ACMSD, ACO1, ACO2, ACOT1, ACOT2, ACOT9, ACOX1, ACOX2, ACR, ACSBG2, ACSF2, ACSL1, ACSL3, ACSM3, ACSS1, ACSS3, ACTA2, ACTB, ACTG1, ACTG2, ACTN1, ACTN2, ACTN4, ACTR1A, ACTR1B, ACTR2, ACTR3, ADAM10, ADAR, ADD3, ADH1A, ADH4, ADH5, ADIPOQ, ADK, ADPRH, ADRM1, ADSL, ADSS1, ADSS2, AEBP1, AFG3L2, AFP, AGA, AGL, AGPAT2, AGR2, AGT, AGXT, AGXT2, AHCY, AHNAK, AHSG, AIF1, AK1, AK2, AK3, AK4, AKAP8L, AKR1A1, AKR1B1, AKT2, ALAD, ALB, ALDH16A1, ALDH18A1, ALDH1B1, ALDH1L1, ALDH1L2, ALDH2, ALDH3A2, ALDH3B1, ALDH4A1, ALDH5A1, ALDH6A1, ALDH7A1, ALDH8A1, ALDH9A1, ALDOA, ALDOB, ALLC, AMACR, AMBP, AMDHD1, AMT, ANK1, ANKRD17, ANO10, ANP32A, ANP32B, ANP32E, ANPEP, ANTXR2, ANXA1, ANXA10, ANXA11, ANXA13, ANXA2, ANXA3, ANXA4, ANXA5, AOC3, AOX1, AP1S2, AP2A1, AP2A2, AP2M1, AP3D1, APC, APEH, APEX1, APMAP, APOA1, APOA4, APOB, APOC1, APOH, APPL1, APRT, ARCN1, ARF1, ARF4, ARF5, ARF6, ARFGEF2, ARG1, ARHGAP1, ARHGDIA, ARHGDIB, ARHGEF6, ARL1, ARL3, ARL6, ARL6IP5, ARL8B, ARLN, ARPC1B, ARPC2, ARPC3, ARPC5, ARSA, ARSB, ARVCF, ASAH1, ASAP2, ASGR1, ASL, ASNS, ASPA, ASPDH, ASPG, ASPH, ASPN, ASRGL1, ASS1, ATAD3A, ATG7, ATIC, ATL3, ATP1A1, ATP1B3, ATP2A1, ATP2A2, ATP2B1, ATP5F1A, ATP5F1B, ATP5F1C, ATP5F1D, ATP5F1E, ATP5MC3, ATP5MG, ATP5PB, ATP5PD, ATP5PF, ATP5PO, ATP6V0A1, ATP6V0C, ATP6V1A, ATP6V1B2, ATP6V1C1, ATP6V1D, ATP6V1E1, ATP6V1F, ATP6V1G2, ATP6V1H, AUH, B2M, BAG3, BASP1, BCAP29, BCAP31, BCAS1, BCAT1, BCCIP, BCHE, BCL2L13, BCS1L, BDH1, BDH2, BGN, BHMT, BLVRA, BLVRB, BPHL, BPNT1, BRIP1, BSN, BTF3L4, BZW1, C1QBP, C2, C3, C4A, C5, C6, C9, CA2, CAB39, CAB39L, CALB1, CALD1, CALM1, CALR, CALU, CAMK2A, CAMK2G, CAND1, CANX, CAP1, CAP2, CAPG, CAPN1, CAPN2, CAPNS1, CAPZA1, CAPZA2, CARS1, CASP8, CASQ1, CASQ2, CAT, CAV2, CAV3, CAVIN1, CAVIN2, CBR1, CBX3, CCDC146, CCDC30, CCDC47, CCDC6, CCDC81, CCDC87, CCDC88A, CCL16, CCT2, CCT3, CCT4, CCT5, CCT6A, CCT8, CD2BP2, CD63, CD9, CDC42, CDH13, CDH2, CDK5RAP3, CDX2, CELA2A, CELF1, CENPC, CENPV, CERT1, CFB, CFI, CFL1, CFL2, CFP, CGN, CHAF1A, CHD5, CHDH, CHIA, CHMP2A, CHMP3, CHMP4A, CHMP5, CHN1, CIRBP, CISD1, CKAP4, CKAP5, CKB, CLCA2, CLIC1, CLIC4, CLPTM1, CLTA, CLTB, CLTC, CMAS, CMBL, CMPK1, CNBP, CNDP1, CNDP2, CNN1, CNP, CNPY1, CNTLN, COA3, COASY, COCH, COL21A1, COL4A1, COL4A2, COL4A6, COL5A1, COL6A1, COL6A2, COL6A3, COL6A6, COMT, COPA, COPB1, COPB2, COPE, COPG1, COPG2, COPS3, COPS4, COPS6, COPZ1, COQ6, COQ7, COQ8A, COQ8B, CORO1A, CORO1B, CORO7, COX4I1, COX4I2, COX5A, COX5B, COX6C, COX7A2, CP, CPA2, CPNE1, CPNE3, CPOX, CPQ, CPS1, CPSF2, CPT1B, CPT2, CPVL, CR1, CR1L, CR2, CRKL, CRNKL1, CRP, CRYAB, CRYL1, CRYZ, CS, CSE1L, CSF1R, CSN2, CSNK2A1, CSRP1, CSRP3, CST3, CSTB, CSTF2, CSTF3, CTBP1, CTBS, CTH, CTNNA1, CTNNB1, CTNND1, CTPS2, CTRB1, CTRB2, CTRL, CTSB, CTSC, CTSD, CTSH, CTSK, CUL9, CUTA, CUZD1, CYB5A, CYB5R2, CYBB, CYC1, CYCS, CYFIP1, CYP2A13, CYP4F22, CYP7B1, CYP8B1, CYRIB, DAD1, DAO, DAP, DAP3, DARS1, DAZAP1, DBI, DBN1, DBT, DCN, DCPS, DCTN1, DCX, DDAH1, DDB1, DDOST, DDT, DDX1, DDX19B, DDX39A, DDX3X, DDX5, DECR1, DECR2, DEK, DERA, DHRS11, DHRS13, DHRS4, DHRS7, DHRS7B, DHRS7C, DHTKD1, DHX29, DHX58, DHX8, DHX9, DIABLO, DIMT1, DLAT, DLD, DLST, DMAC2L, DMBT1, DMD, DMXL2, DNA2, DNAJA2, DNAJB11, DNAJC2, DNAL1, DNASE2, DNM1L, DNM2, DNPEP, DNPH1, DOCK2, DOT1L, DPT, DPYS, DPYSL2, DPYSL3, DRG2, DSC2, DSP, DST, DTYMK, DUSP11, DXO, DYNC1H1, DYNLL2, DYNLRB1, ECH1, ECHDC2, ECHS1, ECI2, ECM1, ECPAS, EEA1, EEF1A1, EEF1A2, EEF1B2, EEF1D, EEF1G, EEF2, EFHD1, EFHD2, EHD2, EHD3, EHD4, EHHADH, EIF2A, EIF2S1, EIF2S2, EIF2S3, EIF3B, EIF3C, EIF3D, EIF3E, EIF3F, EIF3G, EIF3K, EIF3L, EIF3M, EIF4A1, EIF4A2, EIF4B, EIF4E, EIF4G1, EIF4G2, EIF4H, EIF5, EIF5A, EIF5B, ELAVL1, ELMO1, ELOB, ELOVL6, EMD, EMILIN1, EML1, EML4, ENAH, ENO1, ENO2, ENO3, ENOSF1, ENPP6, ENTPD2, ENY2, EPB41L1, EPB41L2, EPB41L3, EPHX1, EPHX2, EPPK1, EPRS1, EPS8L2, ERAP1, ERGIC1, ERH, ERLIN1, ERLIN2, ERP29, ERP44, ESD, ESPL1, ETF1, ETFA, ETFB, ETFDH, EVI5L, EXOC2, EXOSC9, EZR, F10, F11, F13A1, F13B, F2, F9, FAAH, FABP1, FABP2, FABP3, FABP7, FAH, FAM114A1, FAM120A, FAM162A, FAM3B, FARSA, FARSB, FASN, FAU, FBL, FBLN1, FBLN5, FBN2, FBP1, FBXO38, FCGBP, FCN1, FECH, FEN1, FERMT2, FGA, FGB, FGD4, FGG, FH, FHL1, FIS1, FKBP10, FKBP11, FKBP1A, FKBP2, FKBP3, FKBP4, FKBP9, FLII, FLNA, FLNB, FLOT2, FMNL2, FMO2, FMO3, FMO5, FN1, FNBP1, FOXK1, FRAS1, FREM2, FSCB, FSCN1, FSIP2, FTCD, FTH1, FUBP3, FUCA1, FZD6, G3BP1, G6PD, GAA, GAMT, GANAB, GAPDH, GBA1, GBE1, GBP1, GC, GCA, GCAT, GCC2, GCDH, GCKR, GCN1, GCSH, GDA, GDF10, GDI1, GDI2, GET3, GET4, GFAP, GFM2, GFPT1, GFUS, GGT1, GK, GKN1, GLA, GLB1, GLDC, GLG1, GLO1, GLOD4, GLOD5, GLRX3, GLS, GLUL, GMDS, GMFG, GMPR, GMPS, GNA13, GNAI3, GNB2, GNB4, GNE, GNMT, GNPDA1, GNS, GOT1, GOT2, GPA33, GPD1L, GPHN, GPI, GPX4, GRHPR, GRPEL1, GSN, GSR, GSS, GSTA3, GSTM5, GSTO1, GSTP1, GSTT1, GSTZ1, GUSB, GYG1, H1-10, H2AC21, H2AC8, H2AX, H2AZ1, H3C1, HAAO, HACL2, HADH, HADHA, HADHB, HAL, HAO1, HARS1, HBA2, HBS1L, HDDC3, HDHD2, HDLBP, HEBP1, HECTD3, HEMGN, HEXB, HEXD, HGS, HHATL, HIBADH, HIBCH, HIC1, HINT2, HK1, HK2, HLA-B, HLA-C, HMBS, HMCN1, HMGB1, HMGB2, HMGB3, HMGCLL1, HMGCS1, HMGN1, HMOX1, HMOX2, HNRNPA1, HNRNPA2B1, HNRNPA3, HNRNPAB, HNRNPC, HNRNPD, HNRNPDL, HNRNPH1, HNRNPH3, HNRNPL, HNRNPLL, HNRNPM, HNRNPR, HNRNPU, HNRNPUL1, HNRNPUL2, HOGA1, HP, HP1BP3, HPCAL1, HPD, HPGD, HPRT1, HRG, HSD11B1, HSD17B10, HSD17B11, HSD17B13, HSD17B14, HSD17B2, HSD17B4, HSDL2, HSP90AB1, HSP90B1, HSPA2, HSPA4, HSPA5, HSPA8, HSPA9, HSPB1, HSPB7, HSPD1, HSPE1, HSPG2, HTRA2, HTT, HUWE1, HYOU1, IAH1, IARS1, IDE, IDH2, IDH3A, IDH3B, IDH3G, IFI30, IGLL1, IGLL5, ILF2, ILF3, ILK, IMMT, IMPA2, IMPDH1, INF2, INPP1, INPP5F, IPO5, IQGAP1, ISOC2, IST1, ITGA1, ITGA5, ITGA6, ITGA8, ITGAE, ITGB1, ITGB2, ITGB4, ITIH2, ITIH3, ITLN2, ITM2A, IVD, JCHAIN, JUP, KANK2, KARS1, KCNF1, KHDRBS1, KIF2C, KIF5B, KLHL36, KLHL41, KLKB1, KMO, KNG1, KPNA1, KPNA3, KPNB1, KRT10, KRT13, KRT14, KRT18, KRT19, KRT20, KRT5, KRT8, KRT80, KTN1, KYAT1, L1TD1, L3HYPDH, LACC1, LAMA3, LAMA4, LAMB1, LAMB2, LAMC1, LAMP2, LAMP3, LANCL1, LANCL2, LAP3, LARS1, LASP1, LBR, LCP1, LDB3, LDHA, LDHB, LECT2, LETM1, LGALS1, LGALS2, LGALS3, LGALS4, LGALS9, LIAS, LIG3, LIM2, LIMS1, LIN7C, LLGL2, LMAN1, LMAN2, LMCD1, LMF2, LMNA, LMNB1, LMNB2, LMOD1, LPCAT2, LPP, LRBA, LRG1, LRP2, LRPAP1, LRPPRC, LRRC47, LRRC8E, LSM3, LSM4, LSP1, LTA4H, LUC7L3, LUM, LXN, LYG1, LYPD1, LYZ, LZIC, M6PR, MACROH2A1, MACROH2A2, MAGOHB, MAGT1, MAN2B1, MAN2C1, MANF, MAOA, MAP1B, MAP2K2, MAP2K6, MAPK3, MAPK6, MAPRE1, MARCKS, MAT1A, MAT2A, MATR3, MBNL1, MCCC1, MCCC2, MCEE, MCM2, MCM5, MCU, MDH1, MDH2, ME1, MECP2, MECR, METAP1, MFAP5, MGST1, MIF, MLEC, MMAB, MMP19, MMP9, MMRN1, MMUT, MPC1, MPC2, MPHOSPH9, MPO, MPST, MPZ, MRC2, MRE11, MRI1, MRPL40, MRPS15, MRPS17, MTAP, MTARC1, MTCH2, MTHFD1, MTPN, MUC1, MUC19, MUC2, MVP, MXRA7, MYBPC1, MYBPC2, MYCBP, MYG1, MYH10, MYH11, MYH3, MYH4, MYH6, MYH7, MYH7B, MYH9, MYL1, MYL11, MYL4, MYL6, MYL9, MYLK, MYO10, MYO1B, MYO1C, MYO1E, MYO6, MYOF, MYOM2, MYOM3, NAA15, NACA, NAGA, NAIP, NAMPT, NANS, NAP1L4, NAPA, NAPG, NAPRT, NARS1, NAT1, NAXE, NCAM1, NCAPG, NCF1, NCF2, NCOA5, NDRG1, NDRG2, NDUFA10, NDUFA13, NDUFA5, NDUFA6, NDUFA7, NDUFA8, NDUFA9, NDUFAB1, NDUFB10, NDUFB11, NDUFB4, NDUFB5, NDUFB6, NDUFB7, NDUFC2, NDUFS2, NDUFS3, NDUFS4, NDUFS6, NDUFS7, NDUFS8, NDUFV1, NDUFV2, NEBL, NECAP2, NECTIN1, NEDD8, NEK7, NENF, NES, NFS1, NFU1, NHERF1, NIBAN1, NID1, NID2, NIPSNAP1, NIPSNAP2, NIPSNAP3A, NIT1, NIT2, NME1, NME7, NMRAL1, NMT1, NNMT, NNT, NOMO1, NONO, NOP58, NOS1, NPC1, NPC2, NPHP4, NPM1, NPM3, NRDC, NRM, NSF, NSFL1C, NSUN2, NT5C1A, NT5DC2, NT5E, NTMT1, NUB1, NUCB1, NUCKS1, NUCLEOLIN, NUDT2, NUDT9, NUP54, OAT, OBSCN, OGA, OGDH, OGFOD1, OGFR, OLA1, OLFM4, OLFML3, OPA1, OPLAH, OSBP, OSBPL2, OTC, OXCT1, OXSR1, P4HA1, P4HB, PABPC1, PACS1, PADI3, PAFAH1B3, PAICS, PAK2, PALLD, PAOX, PAPOLA, PAPSS1, PAPSS2, PARK7, PARP1, PARP10, PARP14, PARP3, PARVA, PBDC1, PBLD, PCBP2, PCCA, PCCB, PCDHA6, PCK2, PCMT1, PCNA, PCNT, PCNX3, PCYOX1, PDCD4, PDCD5, PDCD6, PDCD6IP, PDHA1, PDHB, PDIA2, PDIA3, PDIA4, PDIA5, PDIA6, PDILT, PDLIM3, PDLIM5, PDLIM7, PDP1, PDS5B, PDZK1, PEA15, PECR, PEPD, PEX14, PFAS, PFDN5, PFDN6, PFKL, PFKP, PFN1, PGAM1, PGAM2, PGD, PGM2, PGM3, PGM5, PGP, PGRMC1, PGRMC2, PHB1, PHB2, PHGDH, PHPT1, PIK3R5, PIN1, PINLYP, PIP4K2C, PITHD1, PKD1L1, PKM, PLA2G4C, PLAA, PLCH1, PLG, PLIN2, PLIN3, PLOD3, PLS1, PLS3, PMP2, PNKP, PNP, PNPO, POLR1C, PON2, POR, POSTN, PPA1, PPA2, PPIC, PPIF, PPIL1, PPL, PPM1A, PPM1B, PPM1F, PPP1CA, PPP1CB, PPP1R7, PPP2CA, PPP2R1B, PPP2R2A, PPP2R5D, PPP3CA, PPP4C, PPP4R1, PPP6C, PRCP, PRDX1, PRDX2, PRDX3, PRDX4, PRDX6, PRELP, PRG3, PRICKLE3, PRKACA, PRKAR1A, PRKAR2A, PRKCD, PRKCSH, PRMT1, PRPS2, PRPSAP1, PRRC2A, PRSS1, PRSS2, PRSS57, PSAP, PSAT1, PSMA1, PSMA2, PSMA3, PSMA4, PSMA5, PSMA7, PSMB2, PSMB3, PSMB4, PSMB7, PSMC1, PSMC2, PSMC3, PSMC4, PSMC5, PSMC6, PSMD1, PSMD12, PSMD13, PSMD14, PSMD2, PSMD3, PSMD4, PSMD5, PSMD6, PSMD7, PSMD8, PSME1, PSME2, PSME3, PSPC1, PTBP1, PTER, PTGES3, PTGR1, PTMA, PTPA, PTPRN, PTRH2, PUDP, PUF60, PURA, PVALB, PXMP2, PXN, PYCR2, PYGB, PYGL, PYROXD2, QSER1, RAB10, RAB11A, RAB11B, RAB14, RAB18, RAB1B, RAB21, RAB25, RAB2A, RAB3A, RAB5C, RAB6A, RAB7A, RAB8A, RAC1, RAC2, RACK1, RAD23A, RAD23B, RAN, RANBP1, RAP1A, RAP1GDS1, RARS1, RASSF6, RBBP7, RBKS, RBM12, RBM14, RBM25, RBM45, RBM4B, RBP2, RBP7, RCC2, RDH12, RDH16, RDH5, RECQL, REEP5, REEP6, RETN, RETSAT, REXO2, RHOA, RHOC, RICTOR, RIDA, RLBP1, RNASE1, RNF13, RNF146, RNF213, RNPEP, ROCK2, RPE, RPL10, RPL10A, RPL11, RPL13, RPL13A, RPL14, RPL15, RPL17, RPL18, RPL18A, RPL19, RPL21, RPL22, RPL23, RPL23A, RPL24, RPL26, RPL27, RPL28, RPL3, RPL30, RPL31, RPL32, RPL34, RPL35, RPL35A, RPL36, RPL36A, RPL38, RPL4, RPL6, RPL7, RPL7A, RPL8, RPLP1, RPLP2, RPN1, RPN2, RPS10, RPS11, RPS12, RPS13, RPS14, RPS15, RPS15A, RPS16, RPS17, RPS19, RPS2, RPS20, RPS23, RPS24, RPS25, RPS26, RPS27, RPS27A, RPS28, RPS3, RPS3A, RPS4X, RPS5, RPS6, RPS6KA3, RPS7, RPS8, RPS9, RPSA, RRBP1, RSU1, RTCA, RTN4, RUVBL1, RUVBL2, RYR2, S100A10, S100A11, S100A13, S100B, S100P, SACM1L, SACS, SAFB, SAMM50, SAR1A, SAR1B, SARDH, SBDS, SCCPDH, SCFD1, SCN2A, SCP2, SCPEP1, SCRIB, SCRN3, SDF4, SDHA, SDHB, SDHC, SDR16C5, SEC11A, SEC11C, SEC22B, SEC23A, SEC24A, SEC24C, SEC24D, SEC31A, SEC61A1, SEC63, SELENOI, SELENOO, SEPTIN7, SEPTIN9, SERBP1, SERPINA1, SERPINA10, SERPINB1, SERPINB10, SERPINB6, SERPINC1, SERPIND1, SERPINF1, SERPINF2, SERPING1, SERPINH1, SET, SETX, SF3A1, SF3B1, SFXN1, SFXN2, SFXN5, SGCD, SGTA, SH3BGRL, SH3GLB1, SH3GLB2, SHMT1, SHMT2, SIAE, SIGLEC15, SIPA1L3, SIRT5, SKP1, SLC25A1, SLC25A10, SLC25A11, SLC25A12, SLC25A13, SLC25A18, SLC25A3, SLC25A4, SLC25A5, SLC25A6, SLC27A2, SLC27A4, SLC2A2, SLC3A2, SLC44A2, SLC4A11, SLC4A4, SLC75A1, SLC8A3, SLPI, SLTM, SMARCA1, SMS, SMYD1, SND1, SNRNP70, SNRPA, SNRPA1, SNRPB, SNRPD3, SNRPF, SNRPG, SNTB1, SNU13, SNX1, SNX12, SNX3, SNX5, SOD1, SOD2, SOD3, SORBS1, SORD, SPCS3, SPECC1L, SPEN, SPG7, SPTAN1, SPTB, SPTBN1, SPTBN5, SQOR, SRI, SRM, SRP54, SRRM1, SRRM2, SRSF1, SRSF3, SRSF5, SRSF6, SRSF7, SRSF9, SSC5D, SSR1, SSR3, SSRP1, SST, SSUH2, ST13, ST18, STAT1, STAT5B, STIM1, STIP1, STK26, STK3, STK33, STMN1, STOM, STOML2, STRAP, STT3A, STT3B, STX12, STX1A, STXBP3, SUB1, SUCLA2, SUCLG2, SUGP2, SULT6B1, SUMO2, SURF1, SVEP1, SYF2, SYNDIG1, SYNE1, SYNM, SYNPO2, TAF15, TAF4, TAGLN, TAGLN3, TALDO1, TANGO2, TAP1, TARDBP, TARS1, TARS3, TASOR, TATDN1, TAX1BP3, TBC1D2, TBCA, TBCB, TCEA1, TCP1, TECTA, TEP1, TES, TFEB, TFG, TFRC, TGFB1I1, TGFBI, TGFBR3, TGM3, THBS1, THEM4, THOP1, TIA1, TIMM13, TIMM44, TIMM50, TIMM8A, TJP1, TJP2, TKT, TKTL2, TLN1, TLN2, TM9SF2, TM9SF4, TMED10, TMED4, TMED5, TMED7, TMEM11, TMEM171, TMLHE, TMOD2, TMOD3, TMPO, TMSB4X, TMT1A, TMX1, TMX2, TNC, TNNC1, TNNI2, TNPO1, TNPO3, TNS1, TNXB, TOLLIP, TOMM70, TOP2B, TPD52, TPD52L2, TPI1, TPM1, TPM2, TPM3, TPP2, TPPP3, TPR, TPT1, TRA2B, TRANK1, TRAP1, TREX2, TRIM2, TRIM29, TRIM39, TRIM72, TRIO, TRIOBP, TRMT1L, TRNT1, TRPC4AP, TRPM2, TSLIG3A, TSN, TSNARE1, TSNAX, TSTD3P, TTLL12, TTN, TUBA1A, TUBA1B, TUBA1C, TUBA4A, TUBB3, TUBB4B, TUBB6, TUBGCP2, TUFM, TXN, TXNDC12, TXNDC17, TXNDC5, TXNL1, TXNRD3, U2AF2, UAP1L1, UBA1, UBA2, UBAP2L, UBE2I, UBE2K, UBE2L3, UBE2M, UBE2N, UBE2V1, UBE2V2, UBL4A, UBL5, UBR4, UBXN1, UCHL1, UCHL5, UFC1, UFD1, UFL1, UGDH, UGGT1, UGT1A1, UMPS, UPB1, UPF1, UQCRB, UQCRC1, UQCRC2, UQCRFS1, UQCRH, USO1, USP14, USP24, USP50, USP7, USP8, UTRN, VAPB, VAT1, VBP1, VCP, VDAC1, VDAC2, VEZF1, VIL1, VNN1, VPS13A, VPS13C, VPS29, VPS35, VPS45, VPS4A, VPS4B, VPS52, VPS54, VRK1, VTA1, VWA5A, VWF, WARS1, WASF2, WASHC3, WBP11, WDR1, WDR11, WFDC8, XPNPEP1, XPO1, XPO5, XRCC5, XRCC6, XRN2, XYLB, YARS1, YBX1, YBX3, YES1, YTHDC2, YWHAB, YWHAE, YWHAG, YWHAH, YWHAQ, YWHAZ, ZCCHC7, ZFYVE1, ZG16, ZMPSTE24, ZNF182, ZNF436, ZNF451, ZNF462, ZPR1, ZYX, ZZEF1

Column: 41598_2019_50909_MOESM4_ESM.xlsx-activated_upstream_regulator-Upstream_Regulator
Caption: regulators and their target genes in each examined CGS tissue are shown in Table **S3**  Table S3
Genes (69): AHR, ATF6, BCL2L1, BRD2, CA4, CBX5, CEBPA, CFTR, CR1L, CSF3, ERBB4, ERN1, F2, FAS, FOXF2, FRS2, GATA4, HAND2, HDAC1, HEY1, HEY2, HIPK2, HOXA10, HOXC8, HTT, IFNG, IGF1R, IGF2BP1, IL1B, IL4, IL5, INHA, INSR, IPMK, KDM5A, KLF15, KLF4, LHX1, LTBR, MED1, MEF2C, MRTFA, MRTFB, MYC, MYCN, NFE2L2, NOTCH1, NR1H4, NRF1, OSM, PGR, PPARGC1A, PRKAA2, PTEN, RB1, RELA, RICTOR, SMAD3, SPDEF, SPP1, SRF, TBX5, TGFB1, TP63, TP73, TRIM24, TSC2, UCP1, XBP1

Column: 41598_2019_50909_MOESM2_ESM.xlsx-tissue-specific_proteins_922-Gene_symbol
Caption: 2153 proteins shared by two iTRAQ 8-plex experiments were used for subsequent analysis (Table **S1**)  Table S1
Genes (775): AADAC, AADACL4, AADAT, ABHD10, ACAA1, ACAD10, ACAD11, ACAT1, ACAT2, ACBD7, ACIN1, ACMSD, ACO2, ACOX1, ACOX2, ACR, ACSBG2, ACSL1, ACSM3, ACSS1, ACTA2, ACTG1, ACTG2, ACTN1, ACTN2, ADH1A, ADH4, ADIPOQ, ADK, ADPRH, ADSS1, AFP, AGL, AGR2, AGXT, AGXT2, AHCY, AHNAK, AHSG, AIF1, AK1, AK3, AK4, AKT2, ALAD, ALB, ALDH1B1, ALDH1L1, ALDH1L2, ALDH4A1, ALDH7A1, ALDH8A1, ALDH9A1, ALDOA, ALDOB, ALLC, AMBP, ANK1, ANKRD17, ANPEP, ANTXR2, ANXA13, ANXA3, ANXA4, AOX1, APC, APOA4, APOB, ARG1, ARLN, ARSB, ARVCF, ASAP2, ASGR1, ASL, ASNS, ASPA, ASPDH, ASPN, ASS1, ATP1A1, ATP1B3, ATP5F1B, ATP5F1C, ATP5F1D, ATP5PD, ATP5PF, ATP5PO, ATP6V0A1, ATP6V0C, ATP6V1H, BAG3, BASP1, BCAS1, BCAT1, BCL2L13, BHMT, BLVRB, BPHL, BPNT1, BRIP1, BSN, CA2, CALB1, CALD1, CALR, CAPG, CASQ1, CASQ2, CAT, CAV2, CAV3, CAVIN1, CAVIN2, CBR1, CCDC30, CCDC47, CCDC88A, CCL16, CD9, CDH13, CDH2, CELA2A, CENPC, CFI, CFL2, CGN, CHAF1A, CHD5, CHDH, CHIA, CHMP2A, CHMP5, CKAP4, CKAP5, CKB, CLCA2, CNDP2, CNN1, CNP, CNPY1, COASY, COCH, COL21A1, COL4A1, COL4A2, COL4A6, COL5A1, COL6A1, COL6A2, COL6A3, COL6A6, COMT, COQ7, COQ8A, CORO1A, COX4I2, COX5A, COX5B, COX6C, CPA2, CPQ, CPS1, CPSF2, CPT2, CR2, CRNKL1, CRP, CRYAB, CRYZ, CS, CSRP1, CSRP3, CSTF2, CTBS, CTH, CTRB1, CTRB2, CTRL, CTSC, CTSH, CTSK, CUZD1, CYBB, CYC1, CYCS, CYP2A13, CYP4F22, CYP7B1, DAO, DAP, DAZAP1, DCN, DDAH1, DDOST, DECR2, DHRS11, DHRS4, DHRS7, DHRS7C, DIMT1, DLAT, DLD, DMAC2L, DMBT1, DMXL2, DNA2, DNAJB11, DNAJC2, DOCK2, DOT1L, DPT, DPYS, DPYSL2, DYNLL2, ECM1, EEF1A1, EEF1B2, EEF1D, EEF1G, EHD2, EHHADH, EIF2A, EIF4A2, ELMO1, ELOVL6, EML1, ENAH, ENO2, ENO3, ENPP6, EPB41L1, EPB41L2, EPB41L3, EPHX1, EPHX2, EPPK1, ERP29, EVI5L, F10, F13A1, F13B, FAAH, FABP1, FABP2, FABP3, FABP7, FAM162A, FASN, FAU, FBLN1, FBLN5, FBN2, FBP1, FBXO38, FCGBP, FCN1, FECH, FGA, FGB, FGD4, FGG, FHL1, FKBP10, FKBP11, FKBP3, FLNA, FMNL2, FMO2, FMO3, FMO5, FRAS1, FREM2, FSCB, FSCN1, FSIP2, FTCD, FTH1, FUCA1, GAMT, GBP1, GDF10, GFAP, GGT1, GKN1, GLB1, GLDC, GLUL, GMDS, GMFG, GNB4, GNE, GNMT, GOT1, GOT2, GPHN, GRHPR, GSS, GSTP1, GSTT1, GSTZ1, H1-10, H2AC21, H2AC8, H3C1, HAAO, HAL, HAO1, HBA2, HBS1L, HDHD2, HDLBP, HEMGN, HEXB, HGS, HIBCH, HK1, HLA-B, HMBS, HMGCLL1, HMGCS1, HMGN1, HMOX1, HNRNPUL1, HOGA1, HPD, HPGD, HRG, HSD11B1, HSD17B11, HSD17B13, HSD17B2, HSD17B4, HSP90B1, HSPA5, HSPB1, HSPB7, HSPG2, HTRA2, HYOU1, IDH2, IDH3B, IFI30, IGLL5, INPP5F, ITGA5, ITGA6, ITGA8, ITGAE, ITGB1, ITGB2, ITGB4, ITIH2, ITIH3, ITLN2, KANK2, KIF2C, KMO, KNG1, KRT10, KRT13, KRT14, KRT18, KRT19, KRT20, KRT5, KYAT1, L1TD1, LAMB2, LBR, LCP1, LDB3, LDHB, LECT2, LGALS2, LGALS3, LGALS4, LGALS9, LIAS, LIM2, LMAN1, LMCD1, LMF2, LMOD1, LPCAT2, LPP, LRG1, LRP2, LRPAP1, LRRC8E, LSP1, LUM, LYG1, LYPD1, LYZ, MACROH2A2, MANF, MAOA, MARCKS, MAT1A, MCCC1, MCCC2, MCM2, MCM5, MCU, MDH2, ME1, MFAP5, MGST1, MLEC, MMAB, MMP19, MMP9, MPC1, MPO, MPZ, MTARC1, MUC1, MUC19, MUC2, MYBPC1, MYBPC2, MYH10, MYH11, MYH3, MYH4, MYH6, MYH7, MYH7B, MYL1, MYL11, MYL4, MYL6, MYL9, MYLK, MYO10, MYO1B, MYO1E, MYOF, MYOM2, NAPRT, NAT1, NCAM1, NDRG1, NDRG2, NDUFA10, NDUFA13, NDUFA5, NDUFA6, NDUFA7, NDUFA8, NDUFA9, NDUFAB1, NDUFB10, NDUFB11, NDUFB4, NDUFB6, NDUFB7, NDUFC2, NDUFS4, NDUFS6, NDUFS8, NDUFV1, NDUFV2, NEBL, NES, NHERF1, NID1, NID2, NIPSNAP1, NIT1, NIT2, NME7, NMRAL1, NNMT, NNT, NPHP4, NRDC, NRM, NSF, NT5C1A, NT5E, NUB1, NUDT2, OAT, OGDH, OGFR, OLFM4, OLFML3, OPLAH, OTC, OXCT1, P4HB, PABPC1, PACS1, PADI3, PAK2, PAOX, PAPOLA, PAPSS1, PAPSS2, PBLD, PCDHA6, PCK2, PCNT, PCNX3, PDCD4, PDHA1, PDHB, PDIA2, PDIA6, PDILT, PDLIM3, PDLIM5, PDLIM7, PDZK1, PEPD, PFKP, PFN1, PGAM2, PGM5, PGRMC2, PHB2, PKD1L1, PKM, PLA2G4C, PLIN2, PLIN3, PLOD3, PLS1, PMP2, PNKP, PNP, POLR1C, POSTN, PPIC, PPL, PPP1CB, PRCP, PRDX1, PRDX2, PRDX3, PRDX4, PRDX6, PRELP, PRG3, PRICKLE3, PRRC2A, PRSS1, PRSS2, PRSS57, PSME2, PTER, PTPRN, PVALB, PXMP2, PYGB, PYROXD2, QSER1, RAB25, RAC2, RACK1, RAP1GDS1, RASSF6, RBBP7, RBM25, RBP2, RBP7, RDH12, RDH16, REEP6, RETSAT, RIDA, RLBP1, RNASE1, RNF146, RNPEP, RPL10, RPL10A, RPL11, RPL13, RPL13A, RPL14, RPL15, RPL17, RPL18, RPL18A, RPL19, RPL21, RPL23, RPL23A, RPL24, RPL26, RPL27, RPL28, RPL3, RPL31, RPL32, RPL34, RPL35, RPL36A, RPL4, RPL6, RPL7, RPL7A, RPL8, RPLP2, RPS11, RPS13, RPS15, RPS15A, RPS16, RPS17, RPS19, RPS2, RPS20, RPS23, RPS24, RPS25, RPS26, RPS3, RPS3A, RPS4X, RPS5, RPS6, RPS8, RPS9, RPSA, RRBP1, RYR2, S100A13, S100B, S100P, SACS, SAR1B, SARDH, SCN2A, SCP2, SCRIB, SDHA, SDHB, SDR16C5, SEC11C, SEC22B, SEC24D, SEC61A1, SELENOO, SERPINB1, SERPINB10, SERPINB6, SERPINF1, SERPINF2, SETX, SFXN1, SGTA, SH3GLB2, SHMT1, SHMT2, SIGLEC15, SLC25A12, SLC25A13, SLC25A3, SLC25A4, SLC25A6, SLC27A2, SLC2A2, SLC3A2, SLC4A11, SLC4A4, SLPI, SMYD1, SND1, SNRPA, SNRPF, SNTB1, SOD1, SOD2, SOD3, SORD, SPCS3, SPECC1L, SPTB, SQOR, SRP54, SRRM2, SRSF6, SSR1, SSR3, SST, STAT5B, STOM, STX1A, SUCLG2, SUGP2, SULT6B1, SYF2, SYNDIG1, SYNM, SYNPO2, TAGLN, TAGLN3, TASOR, TATDN1, TAX1BP3, TECTA, TES, TFEB, TGFB1I1, TGFBI, TGM3, THBS1, THEM4, TMED10, TMLHE, TMT1A, TMX1, TNC, TNNC1, TNNI2, TNS1, TNXB, TOLLIP, TOP2B, TPM1, TPM2, TPPP3, TREX2, TRIM29, TRIM72, TRIO, TRPC4AP, TRPM2, TSLIG3A, TSNARE1, TSNAX, TTN, TUBA4A, TUBB3, TUBB4B, TUBB6, TXNDC17, UBAP2L, UBE2K, UCHL1, UGT1A1, UPB1, UPF1, UQCRB, UQCRC1, UQCRC2, UQCRFS1, UQCRH, USP24, USP50, VDAC2, VEZF1, VIL1, VNN1, VPS52, VPS54, VRK1, VWF, WASF2, WBP11, WFDC8, XPNPEP1, XPO5, XYLB, YTHDC2, YWHAG, ZFYVE1, ZG16, ZNF436, ZNF462, ZPR1

Column: 41598_2019_50909_MOESM2_ESM.xlsx-secretory_protein_261-Gene
Caption: 2153 proteins shared by two iTRAQ 8-plex experiments were used for subsequent analysis (Table **S1**)  Table S1
Genes (237): A2M, A2ML1, ACAD8, ACO1, ADAM10, ADIPOQ, AEBP1, AFP, AGA, AGPAT2, AGT, ALB, ALDH3A2, ALDH4A1, ALLC, AMACR, AMBP, ANTXR2, AOC3, APOA4, APOB, ARL1, ARL8B, ARSA, ASPN, AUH, BGN, BPNT1, C1QBP, C2, C3, C5, C6, C9, CALR, CALU, CANX, CASQ1, CASQ2, CCDC47, CDH13, CDH2, CFI, CFP, CHIA, CLCA2, CMPK1, CNPY1, COASY, COL21A1, COL4A1, COL4A6, COL6A1, COL6A3, COL6A6, CP, CPA2, CPOX, CPQ, CPVL, CR1, CR1L, CR2, CRP, CSF1R, CST3, CTBS, CTRB1, CTRB2, CTRL, CTSB, CTSD, CTSH, CTSK, CUZD1, DCN, DDOST, DLAT, DNAJB11, DNASE2, DSC2, EIF3G, ELOVL6, EMILIN1, ERAP1, ERLIN2, ERP29, ERP44, ESD, F10, F11, FBLN1, FBLN5, FBN2, FCGBP, FCN1, FGA, FGG, FKBP10, FKBP11, FKBP9, FMO3, FN1, FUCA1, FZD6, GBA1, GC, GCSH, GDF10, GKN1, GLG1, GNS, GUSB, HINT2, HLA-C, HP, HSP90B1, HSPA5, HSPG2, HYOU1, IFI30, IGLL1, IGLL5, ITGA1, ITGA5, ITGA6, ITGA8, ITGAE, ITGB2, ITGB4, ITIH2, ITIH3, ITLN2, KLKB1, KNG1, LAMA3, LAMA4, LAMB1, LAMB2, LAMC1, LAMP2, LAMP3, LECT2, LMAN1, LMAN2, LRG1, LRP2, LRPAP1, LUM, LYZ, M6PR, MAGT1, MANF, MECR, MLEC, MMP19, MMRN1, MPZ, MUC1, MUC2, NECTIN1, NID1, NIT2, NPC1, NPC2, NUCB1, OLFM4, OLFML3, P4HA1, P4HB, PCYOX1, PDIA3, PDIA4, PDIA5, PDIA6, PDILT, PINLYP, PLG, PLOD3, PNPO, PON2, POSTN, PRCP, PRDX4, PRELP, PRG3, PRKCSH, PRSS1, PRSS2, PRSS57, PSAP, RAB6A, RCC2, RDH12, RDH16, RETN, RPN1, RPN2, SARDH, SCPEP1, SDF4, SELENOI, SELENOO, SERPINA1, SERPINA10, SERPINC1, SERPINF1, SERPING1, SERPINH1, SGTA, SIAE, SOD3, SSR1, SST, STIM1, STRAP, SVEP1, TGFBI, THBS1, THEM4, TM9SF2, TM9SF4, TMED10, TMED5, TMED7, TNC, TRNT1, TXNDC12, TXNDC5, UAP1L1, UGGT1, UGT1A1, VAPB, VNN1, WBP11, WFDC8, ZFYVE1
